Paper: PMC7725734 (part 2 of 2)
Gene lists read by software from the paper's tables and supplementary files (Rummagene). Names were converted to human gene symbols, whatever the organism studied; row order is not kept.

Column: mmc1.xlsx-up-regulated_lg2FC_1_Padj_0_001-Unnamed_24
Genes (2000): TMEM151B NR4A2 RGL2 IFIT3 CDK2AP2 NUPR1 HOXB7 KPNA5 ZNF213 NLRP12 ZNF329 COG3 UQCRB SLC26A4 RELB MGARP ZNF660 CPVL F3 FAM76B SIGLEC14 RAB40B POU2F2 MST1 TMEM9B IFIH1 KRTCAP3 CLEC2D PARD6G CSF1 GIPC3 SETD1B TCAP ASGR1 RNF122 MIOX CSGALNACT2 POU6F1 LAT SYBU SCUBE1 AMER2 CFP GCH1 AFTPH CCDC71L STAT2 CFAP92 ZNF577 ZNF581 FOXO3B IFI6 CDKN2D ANG GPATCH3 LYZ DBNDD2 EFNA3 COX6B2 FRMD6 GRM2 LYPD3 PLEKHB2 RPL22L1 CRYAB MSX1 RPLP2 FOSL2 CCNT2 SPDYE2 YIPF3 FOXD4L5 ZNF382 RPS29 RSPH4A CDKN2AIP ASPA GPR3 ATF3 VAMP5 PRSS27 RRAGD ADAM20 ARC SAT1 SP110 TMEM38A APBB3 PRKG2 TAP1 RAB42 RNF103 AOC2 KLHL11 ZNF615 ZNF880 PLK3 TMEM167B ZNF527 NPR2 PER3 ZNF528 RSRP1 COLEC12 SLC8A2 CDADC1 FAXC SMURF1 TCP11L2 ATP1B2 ANKRD45 HOXB3 ZNF513 PCDH11Y PELI2 PSPN HOXA4 ATOSB RFTN2 TLR3 BTG2 DEPP1 PECAM1 TMEM236 ZNF263 SLC30A4 KCND3 RNF11 RASSF3 PCDHB9 PRKN SLC17A5 PJVK LPAR6 ITIH5 CYB5D2 PLAU AKAP17A CCNJ BAIAP3 SRF HELZ2 NEGR1 RIOK3 ZNF662 RNF227 LGALS9 RPS27A PNRC1 RUNDC1 LY6G5B FRAT2 FRAT1 SCIMP DNASE2 WDR47 ZSCAN12 AVIL NEU1 MX1 ERV3-1 LIME1 JAM2 SYNE3 DLL4 TNFSF13 GRHL1 ELL RNF38 MATCAP2 BHMT2 PMAIP1 TIMP3 CD82 TBXA2R CDKN1C DHX58 MAPK8IP2 TG FMC1 MYH3 FGF13 HOXB5 GSTM3 MYCL MAP1LC3B SLC6A8 MEGF11 ZBTB10 SLC25A53 ZBTB35 MGAT4A FOSB LOC105374298 MPZL3 ARHGAP30 AASS TRIM23 HYAL1 PNMA1 DIPK2B CSF2RA TLR9 ZC3H12D HS3ST1 GFER RPS8 NBPF19 PARP12 PEX39 ARHGEF25 TGFBR1 LAT2 FSD2 FAM241A KHDC4 CD79A DNAJB9 CPNE9 TERF2IP CUX2 PBX2 HYCC2 ZNF681 ZNF10 THY1 CRTC2 DORIP1 MARVELD3 FUT2 FHIP2A MED18 RNF139 ARL8A ANTXR2 ZBTB8A HSF2 UPP1 C1orf216 KLF11 PLAAT4 NME6 PIERCE2 KCNE4 TMEM25 GALNT4 SVOP CD34 DUSP10 RDH10 NXNL2 MEX3B ZNF621 PCLO DTX3L ATP2A1 ICAM5 APOL6 HOXC9 ENO3 FGF11 KCNMB1 DGKE ELAPOR1 RPS14 FBLIM1 H3C10 CD55 ZC3H10 ZNF492 VMP1 C3orf62 ZDHHC7 NEK8 ZNF829 GGT6 CLDN12 IKZF3 UBALD2 ZNF737 ZNF567 IAPP SYNJ1 VHLL GABPB2 MAFG RND3 POLR1C TNFRSF10D SAT2 ZNF654 RIMKLB NFATC4 IMP3 ZFP82 H2BC5 FEZ1 PPAN-P2RY11 DDIT3 RPS6 KANTR PIK3AP1 PRDM1 S100P LCP1 FCAR PEX12 KLRD1 CCDC192 TCF23 ZNF136 ZBTB34 GOLGA6C ELOA CDKN1A CHD2 CDCP1 H1-0 DCAF16 H2BC21 GRIN2C TMPRSS5 ZNF570 ARMCX1 RPL12 GMEB1 SYT13 ZNF200 SACK1E FAM53C KCNAB1 IFNL3 FAM177B KLF3 HOXC13 PRDM4 NCOA7 ARID5B A4GALT NBPF10 NR4A3 DLL1 DBP TESK2 LIN28A CEL CADM2 HOXA7 SAV1 PRSS53 KAT5 SMIM13 BBC3 PTCHD4 ZNF383 ZFP36L1 B3GNT5 TNFRSF4 JUND MIER1 C9orf152 PPP1R10 SLC4A5 TP53INP1 LAMP3 PLAUR PROSER2 SIGLEC16 SIM2 CDC37L1 CACNB1 MAF LOC728392 RPL29 FAU RPL22 GBP1 SLC25A38 ZFP36L2 TRIM21 ACBD7 SPN GDI1 GATA3 PLEKHA4 IFITM10 TNFSF9 OTUD6A FBLL1 SMOC1 RNF113A IL17RD S100A14 SLC5A5 TGIF2-RAB5IF UBL5 FBXL16 RPL27A ALDH8A1 SAMD9L HAL ZNF436 LOC107987269 ACTR3C UTS2R HMGN4 PCGF2 SYT7 ZNF432 HINFP DAPP1 CABP4 ZNF442 TBC1D17 ITPKB BNIP1 SPNS2 APOE ANKRD10 CA5B MACC1 HOXB8 C17orf113 EEF1B2 IFFO1 GATA2 FHDC1 ERO1B SYVN1 APOLD1 IRAK2 CCDC57 CCNB1IP1 DLX1 FN3K LENG8 GLUL THAP2 ZNF25 ZNF490 EIF1B BTG3 DDIT4 RPL26 IL12RB1 KIF5A PLPP4 DNAJC25 ZNF561 ADRA1A MSMO1 CLEC2B RNF152 CCNG2 OTUD1 LOC112268458 ICAM1 EPSTI1 LHX9 FBXO27 GPNMB IL32 HOXC10 ZFP28 GPCPD1 ZRSR2 CCL2 HOXD1 HSPA6 CCN2 SELENOM PTPRH PABIR3 SPHK1 HMGCR SOX4 ADAMTS1 ARGFX ZNF557 CREBRF RNF7 H3-7 CAMK2N1 C17orf58 N4BP2L1 HES2 PIGY CARMIL2 ZNFX1 PDE6A MS4A10 FAM194C CFB RPL34 RPL35A FOXN2 TSGA13 IRF9 PARP14 C9orf78 CBLB MYLK3 UBL4A GIPR PIM1 SENP8 GPR157 UQCC4 LMTK1 NATD1 NPIPB11 PLXDC2 MFSD2A SGSM1 TBCC MSI1 OPTN ETV3 IRGQ SHOX2 ZNF835 N4BP3 LYPD1 GOLGA7 ANKRD46 IER5L EGR1 FOXO3 TRIM74 WASHC2A SIAH2 HSD17B14 LAGE3 AIPL1 DYRK1B ALLC TOGARAM2 ITGA7 RPL17-C18orf32 SYT11 TLCD2 RPS21 RPS27 ELL2 KLC4 ST8SIA1 TRIM72 BORCS6 VWA7 ZEB2 JUNB LOX WDR37 PIK3IP1 ACVR2B UBE2B PIM2 HSD17B13 TRIM67 ZNF580 IFIT1 DRAXIN PLEKHO2 PGF FZD4 EFNA1 ARL5B SPTY2D1 FOXD4L1 LDAF1 CD83 CFAP251 RNF112 DQX1 STX3 CHRNB1 PCF11 PER1 NBPF26 OSER1 CD68 RAB44 REM2 MAP2K7 CTSS ZNF556 ZNF862 ZNF101 NMRK1 KCNAB3 RPS28 DCP1A PRRT2 VEGFA HES7 PLEKHA3 C1R FAM43A H2BC12 CEP85L HSD11B1L SERPING1 MAP1LC3C RPL11 SULT1B1 SEC24D IER3IP1 TRIM58 PDRG1 FBXL12 IER2 ZFYVE1 RSBN1 CCDC32 LRRC37B HEY1 SBDS ZNF250 ARMCX6 NKX3-1 ADRB1 PPIF SLC25A34 ZNF626 MDK RAMAC PTP4A1 SPRY4 SMNDC1 FURIN ZNF785 DCAF4L1 RPS16 CFAP53 RAB27A SLC37A2 FBLN7 H4C5 TINCR ZNF347 KCNJ11 RPL27 USP18 TBX3 LRIT3 RASGRF1 YPEL5 FILIP1 RPIA PRELID3B USP42 ATP6V0B SLC43A2 SLC6A11 RBBP6 FBXL15 ZNF460 SLC4A1 SBSN PLEKHF2 GTF3C4 DMRTA1 OPRD1 RORA MS4A4E XBP1 FBXW7 SAMD9 MINDY2 BRD2 NREP RPL23 FRRS1L RGMA RASGRP2 EPOP CNNM4 SLC36A2 TOB1 C3orf38 SELPLG BMI1 INSIG1 ODC1 RGS2 CCDC92B HOXA9 GNG2 MISP3 CASP4 AOC3 RPL5 SLC2A5 LOC101059915 C2CD2L GABRG3 HERPUD1 RAB2B RAB22A RPS13 ATOSA HAP1 SGK1 FST ZMYND10 IRX2 LGALS4 GNA13 HDIP1 TMED10 ZNF431 CXCL16 ZNF317 RPS15A RINL SLC4A8 SOX15 CCN3 LOC728743 HAPLN4 ZSWIM8 OASL EREG EGR2 RNF217 SPP1 CNNM2 LRRC57 PYGM TNFRSF1B LASP1NB SOX8 GDPD1 DUSP5 RPP21 SMIM31 KLHDC7B HOXA1 ZFAND2A CEACAM1 ZNF821 CHRD MAP3K1 BRSK1 GEM PRMT9 MAPK6 COLEC11 COL1A2 RHEBL1 KLF9 REELD1 ARX HIGD2A RSKR GARIN4 IRS2 H1-10 KANSL2 KCNN3 SLC71A1 L1TD1 KCNJ15 ANKRD1 LMO2 GYS2 SUSD6 GDF9 MEX3C TBX21 OIT3 PLEKHM3 LRRC34 DSEL COL11A2 GZMM FGF8 TNF EXD1 RHD NEFM AP3B2 NUDT17 HDAC5 TRIB3 ING1 BST2 TPMT SLC39A2 PXDC1 NDRG1 ARID4A C5AR2 GCNA ZNF230 DHRS13 ACHE B3GNT6 LSMEM1 PHLDA2 TRMT112 ZFP36 TRIM4 PIM3 SLC23A3 SLC27A3 CXCL8 AMY2B C15orf61 ZNF22 HID1 EPHB3 MAFF ERVV-1 RSAD2 BTN3A3 CTRC MAFB GNG8 SLC25A36 ZNF461 ZMYM5 SLC38A2 ZBTB43 ZNF793 TAF1D TSLIG2 ZNF154 OAS2 SLFN14 BAHD1 H2AC21 MCHR2 SPON2 RPL31 METRNL HLA-A MCL1 FYTTD1 CCNT1 ZBTB18 NBPF8 ZNF426 LILRB3 RAB4A ZBTB8B TIFA CTH RNF138 EPCIP PARP15 CXCL5 RHOB CIITA H2AJ ATP6V1G1 NBEAL1 TNFSF4 BCL6 CDH7 NR2F1 MARCHF9 ZNF471 FBXL22 SPATS1 AURKC SEMA4C ATG12 ADM5 EIF2AK3 IDO1 PTAFR TMEM158 IFNLR1 PCSK9 CDKL3 ART3 ZNF124 RANGRF CD96 PSTPIP2 TICAM1 LSR CDR2 RNF19B DUX4 DHRS1 ACSL6 PRR7 VCPKMT YAF2 HBEGF ZNF70 RPS5 FBXO32 NUP210L FUT1 MTURN FOXO4 ARID3B CCNP ZNF768 EDN1 ATAT1 FOXC1 RPL32 TCIM PLD6 FUT6 DAAM1 GPR146 PDP2 CHAC1 BAK1 RPS19 SP100 TMEM183A HSD17B1 UBN2 LOC107987457 PRELP FOXQ1 C11orf96 ATG14 RAB21 ELOB MT2A BRI3 VGF GOLGA7B ZNF574 VPS37B MTHFD2L TM4SF1 MXD1 H4C3 TSPYL2 SERPINB8 CILP2 ITGA2B PPARA SMPDL3A ZNF397 CDKL4 LGI1 PHF1 MXD4 ICA1L UBA7 USP21 HYPK SLC9A3 PGPEP1 DUSP1 FBRS SMIM3 ADAMTS4 KLHL15 SOD2 C1orf50 PRR18 ZNF703 CLASRP RUNX1 ZC3H12A RRAGC FERMT3 MTF1 RHBDL1 PHF12 PI4K2A THAP3 DENND2C CCDC142 FOXD1 NXF1 C1orf210 VGLL4 JMJD6 HOXA5 DLG3 EAF1 OVGP1 UAP1L1 NPC2 GNPDA1 PCDHA9 NXPH4 KCNJ5 SDC4 PHF13 CPEB2 TUSC1 CXCL3 LAG3 SLC35F1 KDM3A LSM11 SULT2A1 DUSP8 VANGL2 ITGA10 ZNF227 SLC30A2 RLF HEXIM1 GET4 GID8 IGIP C1QL1 TF TAF7 SLC16A7 TCEAL9 NOL4L UBE2Q1 TLCD5 ABCD2 UTP25 NR1D1 FRY ZNF384 CIMIP5 HES1 CRY2 PPP1R27 CPLX4 PELI1 C12orf57 TRAF6 ATP6V1G2 NYAP2 IL36R ZNF791 CREB3L1 CD84 IFITM3 UGCG HOXC11 GUCA1B RRAD KRABD2 NR2F2 ARL4D AMIGO3 MBD6 NYNRIN PURA PNLDC1 SELENOK IGFL4 ZNF34 CACNB2 USF1 CNBD2 PCGF1 PDK4 SIX4 WBP2 BIRC3 RSRC2 ADCY10 UBXN7 MSL1 SUCO APOL1 WIPI1 ZNF773 NEURL3 PUS3 ZNF44 GRIK5 CRELD1 RMND5A ZBTB6 APCDD1 CORIN KANSL1L RASSF9 ULBP2 ELOVL3 RPL13A INO80D GBP4 GFOD1 SOX9 RIGI HLA-F CP TRIM36 RYBP TNFSF15 MAK TJP2 HLA-C SP140L FABP3 SLF2 SERTAD1 ANXA2R IFI16 KBTBD12 NUAK1 NPHS1 NPC1L1 TET3 CEBPB GPRC5C MAPK13 WHAMM PCDH11X TNFSF10 PRLHR TTC39B ZC3H11D NTN1 ADORA2A MPP7 FLCN TMEM47 KLF4 C8orf89 ANKLE1 STAT5A ITGB1BP2 ARHGEF2 SLC7A14 HDAC9 ATG13 IFNL2 ZNF596 ISG20 GARIN1A TAB3 FEM1A RASSF1 PCDHB1 IL20RB LARP6 TAMALIN TMED7-TICAM2 DNAJC27 PNMA6A ZNF627 LAX1 BMP7 TNFAIP3 IKZF5 FGF18 NR4A1 BACC1 ZNF543 IRF1 NLRC3 GRPEL2 RCOR3 PAX6 C6orf136 ARG2 ATMIN SPACDR DNAJC24 CFAP97D1 TPBG EFNB1 ALDOC SIRT7 PDP1 BCL2L10 TUFT1 CXCL2 MRGBP KMT2E MMP14 EMILIN1 ZNF713 GABARAPL1 GNB3 DSG3 JMJD1C ZNF483 SNORC NEK7 SHFL AKAP8L SLC26A11 SERP1 SYP NLRP10 FAM193B SMAD9 CRY1 LCTL HHEX TMEM106A CAMK4 DUSP15 AGER NDUFA1 GSDMA DUSP6 DCUN1D3 PARD6B HES6 TMTC1 PLK2 CCL20 BPGM ACTA1 SHISA9 SESN2 TXNIP ZNF814 SPMIP6 ANKRA2 EXPH5 CFAP141 ZNF24 RPL36 RPL18 CCDC157 CTDSP2 MREG JUN UNC119 QPCT ZNF454 MFAP5 NKAIN3 GBP3 NLGN1 EIF4A2 CXCR4 DISP2 ZNF677 MAP3K8 SREK1IP1 LRRC66 ABHD17C CASZ1 CDC42EP2 ITGA5 CHMP1B KIAA1614 TIMP1 TRAF3IP2 RC3H1 SPMIP1 ISCU SYPL2 SNX16 MOGAT3 ZNF836 MSX2 SUPT5H RGPD5 MAS1 PSMB8 PAK3 BBLN FOXD3 ADPRM BATF2 PHYHD1 RIC3 ZNF699 KIAA1328 ELMOD1 TMA7 LAMTOR3 ZNF84 RIPK2 KCTD2 DENND2A SEMA7A SNIP1 BAIAP2L2 HHIPL1 DIRAS1 ZNF529 SRSF8 SDE2 C12orf76 TCEAL1 MIA NFKBIZ OAS1 RASL11A ZNF805 EEIG2 AFF3 LMOD3 KLHL28 ZXDA RASGRP4 BCL2L11 KCNK1 MYCT1 ZNF280B ATP5F1E CEBPD PRPF39 ZNF841 ZNF534 POLE3 SCIN IFI44 ABL2 IL12A ACTC1 FSCN3 RPL9 HOXC6 C1orf162 NMB CRX MC1R RND1 EPGN LGALS3BP PRRG4 SLC12A6 ZNF628 HSPA13 ISL2 ZNF134 TMEM212 DAB1 BCL10 TEF TRANK1 MEF2D DHCR7 ACVR2A FAM217B SLC16A14 TGM1 YPEL1 ZNF121 LGALSL IP6K2 KLB SSTR2 HMGN5 NFKBIA CLEC17A MKNK2 SATB2 HPSE KANSL1 RENBP SOWAHC ATRNL1 ZNF322 NFKBIE PPP1R15A ZNF850 CWC25 RPL37 MKRN2OS ZNF606 FKBP14 ZNF211 EPHA6 FAXDC2 CCDC28B GPR82 TAF5L RASGRP3 RPL15 SPACA6 RGS16 G0S2 PTGS2 HSPB1 ARRDC3 LAPTM4A NKX2-5 SLC11A1 ZNF844 CELF6 SLC6A4 PDE4C BTG1 WHRN MAP3K7CL MAGED4B IFNL1 ABCB11 DDN COL2A1 NME2 GREB1 TAS2R4 SLC9A4 TSPAN12 ZNF548 SPRY1 AUTS2 NLRC5 POU3F1 SSC5D SAP18 RASD1 SCN11A GTPBP1 ZNF304 TRIB1 TAGLN3 MUC1 MATN4 ADM2 FOXO1 ZNF416 CD274 RXRB ELF3 GCNT4 TMEM154 LRP2BP NACA ALDH6A1 LRRC74B CBARP SYNDIG1L B2M NBPF3 FRS2 NECTIN4 RPL39 MAFK TBC1D26 IFITM1 MRPL34 KLF5 SLC60A2 CGAS ZNF320 KCNA7 RASA2 RASGEF1B RBM18 FNDC3A INHBE PARP9 TUBA1A YRDC AQP3 KDM6B PPP1R3B GDF15 TPT1 SPIB KDM5B HBA1 GDPGP1 ZC3H11A KMT5C GSG1 PFKFB2 NCBP2AS2 FCHSD1 STC1 AMH ZNF665 CD180 KMT2B OSBPL7 NHLH1 OGDH SEMA4A LRRC7 RPL38 DCUN1D2 RABGGTB SCRG1 ZNF614 TRIM46 FGF17 RALA ZNF669 CSKMT GPR35 UBAP1 LRRN4CL TNFSF13B ZNF761 FOXO6 HERC5 NMNAT1 SOCS1 PDE4B IFI44L POLR2K RGMB UBAP1L LMBR1L KBTBD8 MAP3K13 PARP10 TNNI1 ATP6V0C DEDD2 PAG1 CSRNP2 MOG OTUD3 CHD5 PRR14 OR1F1 HECA MNX1 SYT5 DHDH IFT20 ARMC5 NOAZFP FAM174A PMP22 SIGLEC10 NUP42 NFKBIL1 KDM7A NABP1 PPM1K PLIN2 REC8 ERBB3 CBFA2T2 ZCCHC2 SLC26A5 TMEM150A TPH1 ZNF778 ARMCX3 PIP4P1 CPEB3 MAP1LC3B2 VSTM4 CCNO RPL28 ZNF100 SYNGAP1 CMPK2 SLC2A3 MAPKAPK2 CPEB4 LATS2 PGM2L1 POU4F3 SPRING1 CMYA5 SULT1C4 RPS3A WDR97 CACNG5 LOC107985567 KLHL24 BHLHA15 SPDYE2B WDR83OS ADM UNC13A HTR3B CLEC11A NRIP3 SPEF1 CDK5R1 TBX19 GAL3ST4 NFIL3 A1BG RPL21 OR7D2 REPS2 NCAM2 ZNF264 DUSP2 IFI27 NGFR MMP25 RPL23A HK2 TP53INP2 FNDC4 HSH2D SOCS2 RCHY1 SDHAF1 CCNL1 SLC15A3 HLA-E MCF2L2 RPL18A MXI1 GALNT15 EPS8 YPEL3 DPH3 HSPA5 ZNF296 GADD45B ZFP37 MPPED2 RPL36A TIE1 XKR4 ACBD3 RNF44 CRYBB3 TRIM22 EID2B SRL ZNF8 SERTAD2 TMEM140 ISG15 HRK FNIP2 IRF7 VAMP2 CD200R1 NAB2 CRTAM ACAP1 HCLS1 RBM24 KIAA1191 IL17RE C18orf32 BEX2 RABGEF1 SMOX ZNF420 HHIP SIRT6 LOC107987464 C1D ZNF551 PRPH NUBPL ZNF579 ZNF547 CTDNEP1 LOC107984876 TSPYL4 FAP CBX8 JMY RPL19 ZIC2 NRBF2 HAPLN3 GFPT1 CCL24 CCN1 BHLHE40 CPT1C SESN1 SOCS3 SPSB3 ZBTB22 ZNF184 NUGGC IER3 TSC22D3 SNAI1 FEM1B ZNF419 HBP1 RPS11 PPP1R18 IGFBP1 H3-3B CXXC1 AIP HOXC8 XAF1 PHKG1 DNAJC12 PCDHA10 ZKSCAN3 KCTD6 PLGLB2 TMEM213 ZNF429 UBE2L6 MBIP TLNRD1 CXorf38 PRX ZCCHC3 TMEM265 POU5F1 SLC25A33 NFAM1 FGF1 BCL7B CEBPA HAAO CYP4V2 RPS20 PNPLA8 RAPSN DUSP4 CCR4 S100A5 DMC1 IMPG2 RBM33 UBOX5 KLHL32 ZNF503 RND2 NPFFR1 SV2A PRCD TMIGD2 ARL10 TSC1 IL10 BTF3 HFE RPL37A ELF2 POU2AF1 MOAP1 STOM GJC2 MKRN1 TM2D3 EN2 ZFP30 HIPK3 ZBTB49 KLHDC8B P2RX7 BCL7A S1PR2 RPS10 SLC44A2 ATCAY IFIT2 TRIM11 DYNLT2 LIMS4 RAB33B RNF125 LHX2 DNAJB2 STING1 CSMD2 CAMLG CCDC30 LONRF3 ZNF749 HNRNPDL MDM2 SNRPN ING3 RAPGEFL1 ETS2 WDR45 RPS18 MYO1G MN1 CSRNP1 MANSC1 STARD4 RASL10B RPS2 MICB TRAF4 LRG1 CCDC81 BTN2A1 AARD BBS5 FOS C1orf52 ABCB5 TSC22D1 AZI2 GPR37 VPS26C LAIR1 TBKBP1 DDTL CITED2 RAB30 PDGFA ARRDC4 B4GALT3 AMMECR1L CNR2 CNOT8 CCR6 PIWIL2 EFCAB8 TYMP SHOX EIF1 GPR162 GREP1 RIT1 KLF6 MYLIP H2AC25 GBP2 TTC9B TMEM233 MAGEH1 PGCKA1 SLC6A15 TENT5A NBPF14 LIN28B KLHL21 SACK1F IFITM2 TRMT9B DHH DGKB KCNK6 SHLD3 RPS17 PPTC7 NRN1L IRF4 FLT3LG ZNF418 CHST5 MNT LZTS3 SPRED3 HOXB2 VSIG1 PPFIA3 PRTG POPDC2 CASS4 TNFSF12 MUC13 RGPD1 AKAP5 YPEL4 ZNF283 GNRH1 IZUMO2 RPL30 GABARAP IQCC SARAF TEPSIN SCML1 BTBD19 BEX4 INSYN1 EPC1 FBXL20 CLDN11 SLC14A2 NPIPB2 SYF2 TLR7 SPRY2 YPEL2 SLC17A7 USPL1 GPN2 GABRR2 WDPCP PML INAFM2 CASP1 TOMM7 WIPI2 DTX3 DDR2 RPS4X H2AC19 ZFP14 WEE1 SLC25A25 FRZB NRARP AGO3 WNK4 CCDC163 PEA15 DERL2 RGCC PTGER4 LONRF1 SLC30A1 STAC2 HAMP RNF145 F11 TTYH2 SNX30 ZNF597 MORN3 IL1A TRIM38 TPRG1L CIART SH2B3 SCARF1 USF2 IGF2 SAP25 HIC1 NEFL CHST6 RNF222 CCSER1 AZIN2 TIGD3 MEFV BNIPL APOBEC3A TBR1 ENTPD1 GADD45A DUSP7 B3GALT4 NALF2 DLX4 IFNB1 HOXA10 MIDN OSR2 CLP1 ECM1 RPL24 DLX2 MIER3 LHX6 DDX60 RNASE4 GSTO2 IFI35 ZNF333 CDKN1B PPM1D MMD SEC31B TEX14 HLA-B DYNLT3 PLA2G4C ZNF354B FKBP7 MEX3A ZNF428 LIPG BMF ZNF554 ERN1 TBX2 ZNF155 PTPN22 MAFA ARID3C CYP27B1 DOK3 IGBP1 CXCL1 MX2 SERTAD3 TNFRSF9 FGFR1OP2 LILRA2 RAB8B PRKCG SOX7 SYN3 GPR155 ZNF716 CLK1 HDHD3 KCND1 DNAAF1 NCF1 CCL5 AICDA NANOS1 RTL5 RPS12 SLC22A13 ZNF33B SLC44A4 ESR1 H1-2 RPL7 VAT1 WDR31 CDH23 RPS15

Column: mmc1.xlsx-down-reg_lg2FC_-1_Padj_0_001-Supplementary_Table_1_Lists_of_differentially_expressed_genes_R_package_DESeq2_with_FDR-adjusted_p-value_0_001_and_absolute_value_of_log2_FC_1
Genes (1157): ITGB1 ADAMTS2 MED14 UCP2 WNT5B TTLL12 PSD3 RUVBL2 PSMD6 CHMP6 G6PC3 SMARCA1 TAGLN ATP11C MYPN LPCAT3 MET HERC4 ANAPC7 SPTLC3 KIT CD24 CPS1 KIF14 PPWD1 TENM3 GALNT11 ANXA6 LRBA LDHB SULF2 PLEC RARS2 OGT TGOLN2 SPTBN1 FKBP3 SLC20A2 SMC5 PUM3 GPRC5A PARPBP BOLA2-SMG1P6 SMYD3 PHKB CD302 ARHGEF26 XPO5 IL31RA APRT RSU1 LRRC8C SUPT3H ANO10 APPL2 MRPS22 HEATR1 CPPED1 CCNB2 GTF2H5 CEP70 PDGFRA ARHGAP11A CDH11 CSRP1 COPA PTGR1 WWC1 MICU2 RBPJ TAX1BP3 KLC1 POP5 MBTPS2 CISD3 RIMS2 NREP UAP1 ABCE1 IPO4 IRS1 SUV39H2 MFN1 DDX18 RGS7 ABHD2 IQCJ-SCHIP1 SEC31A MYH10 STXBP6 IPO5 LIFR SEH1L SUCLA2 SKIC8 GLIPR1 EPB41L2 BABAM2 UTP15 DYNC1I2 GJA1 MSRB3 STAC ZNG1A DCAF6 MEAK7 NUF2 ERCC2 ECHS1 REXO2 EIF3C GXYLT2 ACAT1 RNPEP UBE2E2 SGCB FITM2 SLC4A8 LYRM7 TGFBI PEAK1 SEC14L1 BCCIP LRRC17 TTC3 NMT2 FAM234A GM2A PLK1 STRADB MYBL1 VWA8 ZNF480 PALD1 MARCHF3 ATXN10 PRMT3 GINS4 CROT ABCG2 NALCN MOB3A WDR70 CACNA2D1 URI1 RPP40 TTK DST SLC8A1 VGLL3 CMSS1 MATN2 ATG4C KNSTRN COL8A1 PFKM SRD5A3 ATP5F1B SYNC TUBA1C PFN2 MSI2 XPO7 VARS1 TANGO6 CDCA7L TTF2 RPS6KA3 SLC19A1 FARSB ELOVL6 SHROOM2 ADH5 PRTFDC1 SLC16A2 MAN2A1 COP1 UBE2G2 HMBS ATL3 TUBB6 TMEM87B ITGBL1 CERK ASB9 VOPP1 COPG2 INVS NDUFB8 MAGI3 PCCA MYOF PALM2AKAP2 PTEN MGAT5B GASK1B ELL2 KRIT1 RFLNB TBC1D1 ZNF804A MXRA7 ENDOD1 DPYD ENO1 CRIM1 SACS SMS PSMD1 NT5DC2 CAVIN2 TMEM256 NOTCH2 OSBPL3 SUSD5 AP3S1 HNRNPU LTA4H KCTD9 SERBP1 MPP7 SEC22B PRSS12 PRKAR1B ATG7 STK25 HIPK2 FANCM TBC1D5 HIBADH LRRFIP1 WDR77 MID1 GABRA3 PTGR2 PCNX4 LMNB1 UTP20 CEP55 RHOBTB1 PAM FAH CAV1 PTPRF UTRN MOK UBASH3B AIF1L CTPS2 ANAPC15 ZDHHC17 GALNT18 NPTXR HELLS KIF20A UCHL5 DIAPH3 POLR2B DECR1 L3HYPDH HMMR DCAF13 FAR1 GALNT2 ARHGEF28 CLMP ADAM9 UACA RPS6KL1 STXBP5 RMDN1 KRT81 GMPR2 CDK6 NEIL3 PTPRM GNPDA2 DMXL2 POLA2 PRRX1 ENC1 DBNL HPS3 DLGAP5 CLMN YY2 ZMYM1 PRKACB VPS53 SRI LIMS2 NXN FBN2 USP13 CENPI ZNHIT6 P3H2 SSBP1 TMEM230 HLTF CERCAM EFEMP1 PHF19 TATDN1 GNG10 RAP1GAP2 PRKCI GFM1 NCAPG2 TNPO1 PTPN14 RHOBTB3 ZNF407 BRD3OS HDAC8 POLR3H BUB1B EIF2B3 DAP3 MMACHC SLC12A2 TLN2 SMARCA4 DERA USP9X DROSHA HYCC1 AK4 KTN1 TRPC4AP MEMO1 PYGL VRK1 HDHD2 CLTC ANKRD13A ZFC3H1 MRPL12 NDFIP2 NSF PTPN11 TBC1D7 FAT4 MRPL39 GRPR MT1E C1orf21 SAAL1 GMDS ATPSCKMT COG5 GXYLT1 BUB1 TAF9 GSG1 PIK3CB PAICS MBOAT2 TMPRSS15 FASTKD2 ANXA3 ARHGAP10 CALM2 GLIS3 FANCI RFC3 COL12A1 RYK SPC25 ZNF106 LAMB1 HAS2 PRKCA KLHL27 DAB2 ERCC6L MTR LGR4 SLC4A4 KCNMA1 FBXO48 GLRX3 NME7 EBPL CUL4B FSTL1 FRYL LRRC40 RASA1 ENAH MOCS2 MSH2 RDX MRPS25 PMPCB CORO1C MYEOV STRAP USP34 ESD SEPTIN11 ECT2 ZNF207 BORCS5 TPM1 CNOT7 OSBPL1A THY1 TBC1D22A CYFIP1 LRPPRC HPRT1 PSME4 ACAD9 IRAK1 LMBR1 ATP5MC1 MYO5A CCDC80 HAUS1 ERBIN ANLN SKAP2 DAW1 PARD3 CAP2 ATIC ZDHHC16 AGPAT5 GNG12 DOCK2 NDRG4 MTAP CDCA2 B9D1 OTUD6B ALG13 ELFN2 KLHL23 RSRC1 FPGT PRR11 DHX15 PDHA1 ACTR3 DESI1 KARS1 C1GALT1 PDGFD GPR135 AP3B1 HNRNPR TCAF1 SEPTIN10 LGR5 MAP4 NUP107 NUP88 EIF5A TMEM131L PLOD2 HIBCH FAABTP ARHGEF10 ARHGAP29 IPO8 CPA3 OXCT1 MMP16 ATP5PB SYT16 ITGA6 BMPER SH3D19 PPP2R5C CDH13 ATR FASTKD1 NOL7 SHTN1 TBC1D4 KRTAP2-3 SNX24 PDE1C TAMM41 WASHC5 PTPRG ANXA11 KIAA0586 RGS20 PIAS2 ACSL4 GUF1 BCAT1 SSR3 MSN CSDE1 LPP PPA2 TRNP1 CCND1 LRRC8D CNDP2 KIF1C EXTL2 VPS35L COPB1 PIAS3 SAMM50 ATP5F1A NAP1L1 ROR1 MAGT1 DARS2 PCM1 ALPK2 NEGR1 MAPKAP1 TNFRSF19 AHNAK2 AR SERPINE1 VIM AAK1 CAPN1 IKBIP GTF2H2C_2 PBK NALF1 SIPA1L3 PSPC1 PAQR3 SACK1D ANXA2 IGF2BP2 CCBE1 SEMA4F LASP1 EPHB2 IGF2BP3 RAD18 TRAM2 METAP1 MAP3K7CL TFRC GPAA1 LTBP1 BMP2K KDM1B GTF2H3 BZW2 TRIM59 RARS1 TXNRD3 CGNL1 EML1 CTPS1 ACTR2 PSMD2 SRBD1 NEMP2 MON2 ATP2B4 SYTL2 NOL10 SKIL MBNL1 EFTUD2 LY6K LOXL1 PALLD ETFB FIG4 POLK PFKP TMOD3 TPGS2 ASPM GPC6 CCDC85C PLAGL1 POLR3B EEF1AKMT2 RBMS2 UQCRC2 PHLDB2 SERINC2 SNX14 NHS DOP1B DCTN1 BOK SH3TC2 USP46 CRISPLD2 G2E3 PKP4 TTLL7 TRIO RBM3 ALCAM CAPN2 TNIK INTS13 RASA3 ADAM19 QSER1 DEPDC1B SCLT1 SND1 RBM14 XRCC5 COPS6 RASAL2 TTC8 SERPINB7 ZNG1E SLC66A3 ZHX3 ANAPC4 CALD1 POLR2L RBMS3 NDST1 APOBEC3B SMYD2 SARS2 ABCA13 ERGIC1 PEX3 F2RL2 ATOH8 SH2D4A CENPF EHD1 DYM SLC9A7 ENPP2 NIPSNAP1 PLGRKT ZNF83 ALG14 HSPA8 CIP2A BRI3BP KIF18A SRPK1 CARNMT1 PRKG1 CDH2 ASPHD1 AHNAK NEK6 FEZ2 DOCK5 PIF1 MPND AOX1 BMP4 PPP3CB ATP8B1 METTL23 ANKRD50 L1CAM OIP5 DYNC2H1 SSU72 PTPRS DIPK1A HOMER1 CPA4 ADAM10 MECOM TRAPPC1 CCNY GTPBP8 FLRT2 SH3BP4 ACO1 AXL RCAN3 MPP3 SLC39A10 ASCC3 NLN GART PPIP5K2 HACD1 DENND4A HNRNPA2B1 UQCC5 TMEM181 PIMREG NCAPG ELK3 TMEM14B HMGA2 ESYT1 BTBD3 IGFBP3 DPF3 PICALM KRT8 FANCB MPP4 VPS16 GSTZ1 AFAP1L1 AP2A2 INPP4B SLIRP DHCR24 ANO2 SFXN2 TEAD1 AK2 PPP3CA DLD MTREX NABP1 TRABD2A ALG6 ITGB1BP1 RAD50 UGGT2 BORA NIT2 DOCK7 UCHL3 CMTM4 HEG1 PKM SMURF2 CRTAP TLCD1 DDX1 PPP2R3A CAMK2D COX20 MCTS1 ARPC1A ADGRG6 HDLBP DSEL DEPDC1 STEAP3 PDZD11 CDC42 AVEN IPO11 DNAH5 CTSC GPI TRHDE SEMA3E MDN1 OPA1 MARCKS ARFGEF1 ME2 NEXN FAT1 TRPM2 CDC73 EVI5 TSLIG3A LAYN RPE FOCAD EXT1 PDGFC NRXN3 GATD3 PGM2 R3HDM1 FLNC ITGB2 UBE2V1 CREB3L2 MYO1B RAP1GDS1 EIF2S3 EIF5B FAF1 CTNNAL1 SLCO1B3 TMEM168 WDR13 WDR41 SGO2 SLX9 MPI TBL1XR1 DPY19L1 ZBED4 OLA1 CCNH KMT5B OSTF1 DPP3 SMUG1 ACTN1 RPS6KA6 GCNT1 SHC3 MAGED1 PSMG1 STK39 SLC38A6 WWC2 CUL2 PECR ALMS1 RACGAP1 ADGRA3 RNF20 GLS SUCLG2 BEND6 RRM1 FBLN5 CDK15 ERMP1 PWP1 NDUFV3 ABCC4 EPG5 OXNAD1 HSPE1 NAE1 SRPX2 RGMB CDC7 CDH4 TRIP13 DZIP3 COMMD10 GNPNAT1 STRBP SDHC NR2F2 DDT PIGK APOBEC3C EBF2 SH3RF2 GBE1 PGK1 FARP1 MRPL3 PYCR3 ABCF2 ASMTL CEP78 PLPP3 LHFPL6 PAPPA TMEM120B INHBB ADAMTS5 GYS1 MYL6 SMTN LPAR1 DDAH1 STYX SCN9A STYXL1 TDP1 CSE1L NEDD4L MAP7D3 CCDC9B GALNT7 EXOC6B TLCD4 CHST7 NRDC GSTO1 PLIN3 CDH6 KDELR3 BRCC3 SYNCRIP TPP2 ABCF2-H2BK1 NOC3L G6PD GALNT5 AURKA ADISSP SMARCC1 KIRREL3 MSH3 SEMA7A GLMN ADGRL3 AKAP11 RGS4 TBL1X GDF11 AKR1B1 SEMA3C AHCY PRR16 ARB2A BOP1 RANBP17 ACACA TIMM21 SEC23A RFTN1 CCDC88A CDC42BPA ANAPC5 COX11 PC IQGAP3 RBM45 SFRP1 SLC25A10 AAMDC TMA16 MAP1B AQR RAI14 IFT25 FRAS1 FLNB TOP2B CSPG4 MTCL2 PCYOX1 MKLN1 PIGN EMG1 DNAJC13 FRMD4A WDR4 GDI2 FOXN3 SMAD5 RTN4IP1 CEP128 POLR3G NAA15 HUS1 CENPK VPS13A KIF4A SNAP23 NCBP1 CPVL NCAPD2 MYH9 SYNPO SMAP2 PITPNB ATXN1 SCFD2 CAP1 F3 FAT3 B4GALT6 CEP83 CBX5 CHML DLG1 ASPH DIO2 OPHN1 TGFB2 NIN NF2 GCSH EBNA1BP2 ASAP1 CDCA3 FN1 ZDHHC2 CD163L1 SLC5A3 MAML2 MAP3K20 NDUFAF8 ITSN1 NPRL3 RBBP7 PTGES2 CENPW FGF5 PFAS IARS2 LARS1 STAU2 GET1 CLNS1A QSOX1 GFRA1 MTHFD1 CCDC138 TPX2 GRK3 RAB3B CAVIN1 ARHGDIB DHRS4 SLC30A9 KITLG BNC2 URB1 PSMC2 LDHA BRWD3 PCCB HSDL2 APPL1 DDHD1 LAMC1 PITRM1 TBC1D2 DARS1 HBS1L BCKDK PDK3 AP2B1 ERGIC2 DYNC1H1 MPV17 POLR1A PLCB4 USP14 CCNF CCNB1 IFT122 PAPSS2 LOXL2 AGAP1 MVP FAM20C PAPSS1 SNAPC3 TUSC3 GALK2 ITGA4 DOCK10 BAG2 HLCS OXTR MAGEC1 AP2S1 PUS7L LOX MAVS DYSF IDH3G TSLIG3B UGP2 ALDH7A1 PARVA KPNA2 ALG8 LBR TTC14 ADK SKP2 TRAP1 PALS1 AKAP12 NAV1 AIMP2 TAF15 ADSL NRG1 PRKDC EHD2 MRPL37 PRKAG2 KCNQ5 NDC1 CENPE KATNAL1 PABPC1 HSPG2 FMN2 STARD13 ADAMTSL1 KIF20B GLI2 CHRDL1 ABCD3 NARS2 RTL8C NIPAL3 UBE3C TANC2 ABCA1 MYO1C UBA6 MEST DOCK1 CDKN3 BUB3 UBL3 GPC1 THBS1 FH NDC80 CUL4A TAGLN2 SMAD6 ECI2 PAFAH2 NFIX USP16 AKTIP METTL8 PPME1 CLEC16A MNAT1 TTLL5 TBCD COPB2 FBN1 SLC4A7 TNS1 NECTIN3 MRPL19 UBE2E3 SKIC3 POLR1E KCNN4 TOMM22 IDH2 NAA40 FAHD2A NDUFA10 PLAC8 APEH FJX1 IMPACT MYLK NUP35 ADA IQGAP1 ARPC1B MYL9 PEAR1 ABCB8 CPED1 GSDME COTL1 LAS1L ARL15 SAMD4A AP1B1 CLOCK

Column: mmc1.xlsx-down-reg_lg2FC_-1_Padj_0_001-Unnamed_16
Genes (412): CENPB INTS5 MED11 NUDT12 TSLIG3B MED7 ARMCX5 LACTB2 C1orf74 GTF2H3 PUM3 CACNA2D1 DARS2 MICALL1 AUNIP SRBD1 POLR1B ATPSCKMT NFE2L3 TMA16 NUDCD1 SRD5A3 WDR35 ORC3 AIMP2 GDAP1 ZNF518A NOTCH2NLB WDR77 ELFN2 KCTD11 LMBR1 GEMIN4 D2HGDH TMLHE OTUD6B GUF1 HS6ST2 DNAJC22 POLR3B SH2D4A TMEM144 PRORP FARSB OSBPL3 PSMG1 CEP290 GPHN POLA2 PPIP5K2 JRK ZNF319 DBNL MOB4 TPCN2 WDR3 DAB2 NAA15 IDE SCFD2 CHAMP1 PRMT6 DPH6 PDCD11 NCBP1 GTF2H2C_2 SUSD5 SYNM IARS1 HOMER1 SLAIN1 FOXRED2 VWA1 IGSF10 CCDC9B CROT F8A1 IFT38 ASF1A CCDC71 URB1 HGH1 ZNF587B IMPACT ARMCX4 SLC24A1 LRBA ALKBH8 ITGA3 ORC5 IFIT5 HES5 MTG1 UTP20 KICS2 SLC12A9 MDN1 TENM3 ZNF480 TMEM177 PARD3B UCHL5 DDX28 APC RIF1 FZD8 SETD6 AR DTWD2 ARSJ ATIC C7orf25 KLHL9 TTC12 TSEN2 SLC38A9 AGL C1QTNF1 KIF20B CHMP6 PDF CCDC91 ARHGAP22 NBN ZBTB45 WDR73 TOMM40L ARL15 TTPAL SIRAL1 DIAPH2 MTERF4 DOP1A PYCR3 TLCD1 RPE AQR CLMP ZNF195 NPAT MFAP3 ZNF292 TRIM32 POLR3H DLD HIF1AN CHDH MTR VPS13C RIMBP3B SOX2 BSN RFESD TOE1 MFSD1 RMI1 TRIM62 ZNF287 RRS1 MYO5C RELCH IFT88 IKBKE USP13 NOC3L ASAH2 TEX15 KDM5A TIGD2 MOB3A NLN SNX19 ZNF41 DYNC2H1 TTC5 MPDZ WDR17 TMX1 YTHDC2 PPP1R3D CLCN5 SRFBP1 CLN6 PPP1R9A SLC6A15 INKA2 OXNAD1 PABIR1 CTPS1 SMARCAD1 EMILIN2 LRRC8D FAABTP TXNDC9 MYBBP1A SYNE1 SMUG1 GPD2 BABAM2 AP5S1 BTBD9 FAM124A FKTN ZBTB39 SLC4A4 SLC26A2 TP53 TMEM120B GYG2 POLR1A SORL1 PSME3 TSR1 PTRH1 MBTPS2 ZNF18 PLEKHG4 METTL6 SKIC3 ALG8 ZRANB3 RANBP2 MRPL19 SLC7A11 ANK2 FERMT1 GYS1 MRPL46 MXRA5 KBTBD4 CSTF2T RTN4IP1 SAMD9 ALDH1B1 DHX37 TYW2 MYCBP2 NOP9 ARHGAP18 GEMIN5 EPDR1 L3HYPDH PELI3 NME7 PTCD2 RAD50 EHHADH UBE4A MKLN1 TAMM41 NFX1 ALMS1 CPLANE1 DMC1 PFAS STXBP4 RHBDD1 LARS1 ERLIN2 RANBP6 DHX36 METTL1 RBM19 KLHL4 CALHM5 ZFP41 HOMEZ MRPL1 HEATR1 STAG1 SHPRH GPATCH4 BCAT1 RIOX2 SLC33A2 PRKDC TRMT10C THEM6 PRKACB UBE2D4 FPGT PIGO COQ2 SLC8A1 ZBTB40 LENG9 DNAAF19 PAQR5 C6orf47 JRKL CSPG4 FASTKD2 DOLK AMOT TANGO6 PRMT3 RRP15 CTNS IPO11 NOL6 CTTNBP2NL MMACHC HPS5 TXNRD3 ALG14 SKIDA1 THADA FAS SDSL CENPF MAGEE1 AMPD3 USP40 WASHC4 ZKSCAN2 PLPPR4 URB2 PSKH1 MTAP IPO4 HLCS HELLS DDX18 ATG4C DCUN1D1 TTC27 NAT10 TRMT61A OXSM POU3F2 TBCK SYNCRIP THNSL1 PNPT1 EXOC6B SMC2 DDX20 AP3B1 VWA8 FARS2 PEX3 RPP40 TBC1D5 ARFIP1 CARMIL1 ZNF780A RASSF5 SYT14 BOP1 MTREX WDR91 SMAD6 CNDP2 ATR RWDD2B BICC1 NCR3LG1 HPS6 THUMPD3 C12orf43 WDR89 CIP2A VMA12 ZNF623 ABCF2 CCDC51 IFT70A LRRC8B EMG1 CYREN DDI2 WDR5B POP1 ASCC3 MEGF10 TNS1 CCDC138 MNS1 WASHC5 FUT4 ADAM23 FERRY3 ITGA4 CHPF2 CCNJL WDR7 METTL8 POLR3C METAP1D MARS2 UMPS SLC19A1 XRCC2 WDR4 HEATR3 JMJD4 EXOC6 UTP15 NAA40 SNTB1 PPAN SACK1H SDAD1 ZBED5 RAD51D ERCC6 AMDHD2 AMER1 GFM1 SVEP1 ABCE1 ABCF2-H2BK1
